Paper: PMC4906944
Source: Rummagene, which extracts columns of genes from supplementary tables. Genes are given as human symbols even where the study used another organism, and not in the table's order.

Column: v1.xml-Table_1-Cytokine
Genes (8): CCL2, CCL4, CCL5, CXCL10, CXCL8, IL10, IL6, TNF
